Paper: PMC10837874
Source: Rummagene, which extracts columns of genes from supplementary tables. Genes are given as human symbols even where the study used another organism, and not in the table's order.

Column: 12967_2023_4675_MOESM1_ESM.docx-0-Genes
Genes (13): AKT1 APC BRAF EGFR ERBB2 FBXW7 GNAS KRAS MAP2K1 NRAS PIK3CA SMAD4 TP53
